Paper: PMC7533449
Gene lists read by software from the paper's tables and supplementary files (Rummagene). Names were converted to human gene symbols, whatever the organism studied; row order is not kept.

Column: mmr-22-05-4383.nxml--Symbol
Caption: miRNAs and the top 20 differentially expressed mRNAs are shown in Tables II and **III**  Top 20 differentially expressed mRNAs in MIACSL1S100A12IL1R2NAMPTRGS2AQP9JDP2DUSP1HALS100A8PLA2G12AGIMAP6PAQR8CHST12GZMARNASEH2BDENND2DRPAP2GIMAP7TRIM68
Genes (20): ACSL1, AQP9, CHST12, DENND2D, DUSP1, GIMAP6, GIMAP7, GZMA, HAL, IL1R2, JDP2, NAMPT, PAQR8, PLA2G12A, RGS2, RNASEH2B, RPAP2, S100A12, S100A8, TRIM68
